Gene lists read by software from the paper's tables and supplementary files (Rummagene). Names were converted to human gene symbols, whatever the organism studied; row order is not kept.

Genes (6): KRAS LZTR1 PTPN11 SERPIND1 SPTA1 SPTB
Column: insects-14-00407.nxml--Sample
Caption: error rate of sequencing reads was between 0.0246 and 0.0254% for the tested samples (**Table 2**)  Sequencing summary of the transcriptome of Bactrocera dorsalis under different contents of sucrose mediated by larval dietsHS1HS2HS3LS1LS2LS3NS1NS2NS3

Paper: PMC10231089
